Paper: PMC6522734
Gene lists read by software from the paper's tables and supplementary files (Rummagene). Names were converted to human gene symbols, whatever the organism studied; row order is not kept.

Column: bsr-39-bsr20190027.nxml--Protein
Caption: stepwise multivariate logistic regression. Finally, five proteins were used to create the optimal model (**Table 3**)  Multivariate logistic regression by stepwise for overall reduction rateSPARCSERPIND1C4BPPIBFAM173AIntercept
Genes (20): C1R PPIB ANTKMT SRGN C4B SERPIND1 CTSF PPBP S100A4 IGFBP6 F13A1 ERAP1 PODXL ITIH2 MINPP1 NRP1 ITIH1 GC C1QB SPARC

Column: bsr-39-bsr20190027.nxml--Gene
Genes (5): ANTKMT SPARC PPIB C4B SERPIND1
